Gene lists read by software from the paper's tables and supplementary files (Rummagene). Names were converted to human gene symbols, whatever the organism studied; row order is not kept.

Genes (5): NQO1, CYLD, ZNF202, GPX2, XDH
Column: 41419_2024_6419_MOESM1_ESM.docx-0-Gene

Genes (10): THRAP3, SAP130, PKP3, HDAC1, HDAC2, ATAD3A, EIF4B, KIF11, VCP, KCTD5
Column: 41419_2024_6419_MOESM1_ESM.docx-1-Description

Paper: PMC10824711
